Paper: PMC9310091
Gene lists read by software from the paper's tables and supplementary files (Rummagene). Names were converted to human gene symbols, whatever the organism studied; row order is not kept.

Column: Table1.docx-1-mRNA
Caption: Click here for additional data file
Genes (12): DNMT3A, CD9, BMP15, GAPDH, DNMT1, NGFR, ZAR1, DNMT3B, DPPA3, NPM2, GDF9, NFKB1
